Paper: PMC8255368
Source: Rummagene, which extracts columns of genes from supplementary tables. Genes are given as human symbols even where the study used another organism, and not in the table's order.

Column: fmicb-12-652725.nxml--Cell_type_expressing_PRRs
Caption: RIG-1-like receptors (RLR), are involved in the fungal recognition process (Jang et al., 2015; **Table 1**)  Pattern recognition receptors that sense fungal-associated PAMPsDC-SIGNDectin1Dectin2MINCLEMannose receptorTLR2TLR4TLR9TLR3NOD2NLRP3Galectin 3EphA2
Genes (8): CLEC4E, NLRP3, TLR4, NOD2, TLR3, CD209, TLR2, TLR9
